Paper: PMC6412169 (part 1 of 2)
Source: Rummagene, which extracts columns of genes from supplementary tables. Genes are given as human symbols even where the study used another organism, and not in the table's order.

Column: mmc17.xlsx-KM_single_genes-Gene; mmc3.xlsx-Sheet2-Ensemble_Id; mmc15.xlsx-Sheet2-Unnamed_0
Caption: Supplementary material 17Kaplan-Meier analysis and survival signatures based on single and combinations of redox genes
Genes (171): ALDH3B2, PARK7, IDH3B, CYBB, ALDH4A1, HMOX1, ALDH1L1, PRDX2, FBP2, IDH3G, PFKP, PRDX1, TXNDC17, ALDH9A1, TXN, TXNL4B, TKT, ACSS2, GSTA4, PRDX4, ALDH7A1, IDH3A, DHFR, PRPS2, PKLR, PRDX6, ALDH5A1, OPLAH, ALDH2, TKTL2, GLDC, PCSK9, ALDH1B1, GSTO1, TXN2, TXNDC8, DUOX2, FOXO1, EPX, PGM2, ALDH3A1, ALDH6A1, ALDH16A1, AMT, GGH, NFE2L2, GPX5, GCLM, GCLC, ALDH1A1, PRDX5, GPX6, ALDH1L2, LDHA, TXNL1, CD44, TXNRD2, GLRX3, MTR, PGM1, ME3, GLUD2, GLUD1, GLS, NME9, GGCT, ALDH8A1, SESN3, GSTM3, GPX2, MTHFD1, PGD, RPE, ALDH1A2, GLRX2, GLRX5, GGT7, TXNDC15, NUDT1, FASN, TXNDC11, PFKL, ME1, MTHFD2, NQO1, ALDH3A2, ACSS1, GSTM2, GSTA2, ALDOA, NME8, MTHFD2L, MDH1, PGLS, GLRX, SESN1, GPX1, FBP1, SHMT2, PNPLA3, RPIA, GSTA5, GGT6, TXNRD1, GPX4, TALDO1, GSTM5, GSTA1, MTHFD1L, NOX4, ALDH1A3, SLC7A11, PFKM, RRM1, GPX7, SOD1, GSTM4, MTHFS, PKM, FOXO4, ALDH18A1, DHFR2, GPX8, TIGAR, SHMT1, GSTK1, TXNDC2, PCYOX1, MTHFR, TXNDC9, SESN2, GART, GSTO2, GGT5, ATIC, TXNDC5, TXNL4A, GSS, GSTA3, GSTM1, NOX1, ALDOC, GPX3, IDH2, ME2, HIF1A, GPI, DUOX1, MDH2, SQSTM1, NOX3, NNT, ALDH3B1, CAT, TXNRD3, GSR, FPGS, FOXO3, ALDOB, PRPS1, IDH1, H6PD, PRDX3, FOXO6, SOD3, TP53, GAPDH, G6PD, GGT1, TXNDC16, TXNDC12

Column: mmc17.xlsx-KM_single_genes-Gene_name
Caption: Supplementary material 17Kaplan-Meier analysis and survival signatures based on single and combinations of redox genes
Genes (174): GLS, NOX4, GSTO2, GPI, PGM1, ALDH1A1, GSTA3, PRDX2, GGH, FOXO4, OPLAH, CAT, GCLM, DHFR, GCLC, ALDOB, PRDX6, NME8, TXNDC8, GGT5, SHMT2, NOX3, TXN2, GLUD1, IDH3A, G6PD, ALDOA, GART, ALDH4A1, EPX, ALDH5A1, ALDH7A1, TP53, PNPLA3, FOXO1, ALDH1L1, PRPS1, ALDH8A1, AMT, GSTM4, PFKP, MDH1, TXN, FPGS, PRPS2, ALDH1A3, GLRX, ALDH3A1, GLDC, CYBB, PCSK9, TKT, TXNRD2, MTR, ACSS1, IDH3G, DHFR2, FBP2, TXNL4A, ALDH18A1, GPX2, RPE, GAPDH, GGT7, NME9, ALDOC, IDH2, GGCT, TXNDC9, LDHA, FOXO3, PRDX1, DUOX2, RPIA, GSTA5, TXNDC15, PARK7, FASN, NOX1, GSR, SESN3, TXNDC17, ALDH2, ALDH9A1, ALDH3B2, SLC7A11, FBP1, ALDH16A1, MTHFR, GPX7, SOD2, ALDH6A1, PRDX5, MDH2, GPX1, GSTA2, H6PD, TXNRD1, GPX8, RRM1, SESN2, TALDO1, GLRX3, CD44, GSTK1, GGT6, SESN1, ACSS2, PRDX4, NUDT1, MTHFD1L, GSTM3, SHMT1, GSS, GSTA4, GLRX5, NNT, MTHFD2L, PRDX3, PKLR, GLRX2, MTHFS, GPX6, IDH1, LOC102724197, ALDH3B1, PGLS, IDH3B, ALDH1B1, TKTL2, ALDH3A2, SOD3, GSTO1, TXNDC16, GPX5, HMOX1, NQO1, SQSTM1, PKM, GSTM2, ALDH1A2, NFE2L2, FOXO6, DUOX1, ME3, PGD, GSTM5, HIF1A, MTHFD1, GPX4, ME2, NOX5, GLUD2, PCYOX1, TXNL4B, TXNRD3, TXNDC11, ATIC, PFKM, GGT1, SOD1, PGM2, ALDH1L2, MTHFD2, TXNDC12, PFKL, TIGAR, GSTA1, GSTM1, TXNL1, TXNDC5, GPX3, TXNDC2, ME1

Column: mmc17.xlsx-KM_combinations_3-Genes_Ensembl
Caption: Supplementary material 17Kaplan-Meier analysis and survival signatures based on single and combinations of redox genes
Genes (18): PKM, ALDOB, CAT, TXNDC9, ALDH7A1, ATIC, G6PD, GLRX3, GLS, MTHFD1, MTHFD1L, ALDH5A1, ALDOA, SHMT1, RPIA, MTHFS, HIF1A, ALDH8A1

Column: mmc17.xlsx-KM_combinations_3-Genes_Ensembl_1
Caption: Supplementary material 17Kaplan-Meier analysis and survival signatures based on single and combinations of redox genes
Genes (18): MTHFS, ATIC, TXNDC9, PKM, MTHFD1, HIF1A, ALDH5A1, ALDH6A1, GLS, RPIA, MTHFD1L, CAT, SHMT1, ALDOB, ALDH8A1, ALDH7A1, GLRX3, G6PD

Column: mmc17.xlsx-KM_combinations_3-Genes_Ensembl_2
Caption: Supplementary material 17Kaplan-Meier analysis and survival signatures based on single and combinations of redox genes
Genes (18): ATIC, MTHFD1, MTHFS, GLRX3, SHMT1, HIF1A, G6PD, ALDH6A1, PKM, ALDH2, ALDOB, TXNDC9, CAT, ALDH8A1, ALDH7A1, GLS, ALDH5A1, RPIA

Column: mmc17.xlsx-KM_combinations_3-Gene
Caption: Supplementary material 17Kaplan-Meier analysis and survival signatures based on single and combinations of redox genes
Genes (17): ATIC, TXNDC9, HIF1A, GLS, SHMT1, MTHFS, ALDH5A1, ALDOB, MTHFD1L, ALDOA, MTHFD1, ALDH8A1, ALDH7A1, GLRX3, CAT, G6PD, PKM

Column: mmc17.xlsx-KM_combinations_3-Gene_1
Caption: Supplementary material 17Kaplan-Meier analysis and survival signatures based on single and combinations of redox genes
Genes (17): ALDH5A1, MTHFD1L, ALDH6A1, HIF1A, MTHFD1, MTHFS, ALDH8A1, GLS, ALDOB, PKM, G6PD, SHMT1, ALDH7A1, GLRX3, ATIC, CAT, TXNDC9

Column: mmc17.xlsx-KM_combinations_3-Gene_2
Caption: Supplementary material 17Kaplan-Meier analysis and survival signatures based on single and combinations of redox genes
Genes (17): ALDH8A1, CAT, MTHFS, G6PD, SHMT1, GLS, PKM, ALDH6A1, ALDH7A1, MTHFD1, ALDH5A1, TXNDC9, ATIC, GLRX3, HIF1A, ALDH2, ALDOB

Column: mmc17.xlsx-KM_combinations_4-Genes_Ensembl
Caption: Supplementary material 17Kaplan-Meier analysis and survival signatures based on single and combinations of redox genes
Genes (17): ALDOA, ALDH7A1, RPIA, GLS, TXNDC9, ATIC, ALDH8A1, MTHFD1L, HIF1A, G6PD, MTHFD1, GLRX3, ALDOB, SHMT1, ALDH5A1, MTHFS, PKM

Column: mmc17.xlsx-KM_combinations_4-Genes_Ensembl_1
Caption: Supplementary material 17Kaplan-Meier analysis and survival signatures based on single and combinations of redox genes
Genes (17): ALDH7A1, ALDOB, MTHFD1L, SHMT1, MTHFD1, GLS, GLRX3, G6PD, ALDH5A1, RPIA, ALDH8A1, ATIC, PKM, CAT, TXNDC9, MTHFS, HIF1A

Column: mmc17.xlsx-KM_combinations_4-Genes_Ensembl_2
Caption: Supplementary material 17Kaplan-Meier analysis and survival signatures based on single and combinations of redox genes
Genes (17): ALDH7A1, ALDH5A1, SHMT1, MTHFS, MTHFD1, G6PD, GLRX3, GLS, ATIC, RPIA, PKM, TXNDC9, ALDH8A1, CAT, ALDOB, HIF1A, ALDH6A1

Column: mmc17.xlsx-KM_combinations_4-Gene
Caption: Supplementary material 17Kaplan-Meier analysis and survival signatures based on single and combinations of redox genes
Genes (17): TXNDC9, ATIC, ALDOB, GLS, RPIA, GLRX3, MTHFD1, MTHFS, G6PD, HIF1A, ALDH6A1, CAT, ALDH2, SHMT1, ALDH5A1, ALDH7A1, ALDH8A1

Column: mmc17.xlsx-KM_combinations_4-Gene_1
Caption: Supplementary material 17Kaplan-Meier analysis and survival signatures based on single and combinations of redox genes
Genes (16): MTHFD1, ALDOB, TXNDC9, ALDH5A1, MTHFS, PKM, GLRX3, ATIC, G6PD, HIF1A, ALDH8A1, GLS, ALDH7A1, ALDOA, MTHFD1L, SHMT1

Column: mmc17.xlsx-KM_combinations_4-Gene_2
Caption: Supplementary material 17Kaplan-Meier analysis and survival signatures based on single and combinations of redox genes
Genes (16): SHMT1, ALDH5A1, ALDOB, PKM, ATIC, MTHFS, GLS, MTHFD1L, GLRX3, G6PD, MTHFD1, ALDH7A1, CAT, TXNDC9, ALDH8A1, HIF1A

Column: mmc17.xlsx-KM_combinations_4-Gene_3
Caption: Supplementary material 17Kaplan-Meier analysis and survival signatures based on single and combinations of redox genes
Genes (16): PKM, CAT, MTHFD1, MTHFS, ALDOB, TXNDC9, ALDH8A1, ATIC, ALDH5A1, ALDH7A1, SHMT1, ALDH6A1, GLS, G6PD, GLRX3, HIF1A

Column: mmc17.xlsx-KM_combinations_4-Gene_4
Caption: Supplementary material 17Kaplan-Meier analysis and survival signatures based on single and combinations of redox genes
Genes (16): HIF1A, ALDH6A1, ALDOB, ALDH7A1, GLS, ALDH5A1, MTHFD1, G6PD, SHMT1, ALDH2, ATIC, CAT, ALDH8A1, TXNDC9, MTHFS, GLRX3

Column: main.nxml--Module
Caption: the two groups (Methods, Dataset 6). We observed that 11 and 14 redox genes (**Table 1**)  Favorable and unfavorable survival and prognostic genes in HCC involved in redox metabolism. Significantly altered redox genes between 50 high vs 50 bottom survival subjects are displayed, where fold changes > 1 indicate an upregulated gene among the poor survival group, and prognostic genes in liver cancer [27] are shown. Favorable and unfavorable prognostic genes are those respectively up- and downregulated in the high survival group. CAT was identified as a prognostic gene in liver cancer in agreement with its expression variation between survival groups, despite being marginally not statistically differentially expressedGeneral ROSresponseHIF1AFOXO1CatalaseGlutathioneGCLMGGT5GSTK1GSTO1ThioredoxinTXNDC11NAD(P)HME1G6PDNNTALDH5A1PPPGPIPGM1FolateMTHFSGARTAmino acid metabolismXCTGlycolysisPFKP
Genes (16): GPI, ME1, GSTK1, FOXO1, PGM1, NNT, GGT5, G6PD, GART, PFKP, TXNDC11, HIF1A, ALDH5A1, GCLM, MTHFS, GSTO1

Column: mmc18.xlsx-Sheet2-Gene1
Caption: Supplementary material 18Co-expression analysis among redox proteins
Genes (15): ATIC, PFKP, SOD1, CAT, ALDH7A1, G6PD, GLRX3, ALDH1L1, ALDH6A1, MTHFD1, SHMT1, ALDH5A1, ALDOA, ALDOB, PKM

Column: mmc18.xlsx-Sheet2-Gene2
Caption: Supplementary material 18Co-expression analysis among redox proteins
Genes (15): G6PD, ATIC, CAT, SHMT1, ALDH1L1, PFKP, ALDH2, ALDOB, ALDH6A1, ALDH5A1, MTHFD1, ALDOA, ALDH7A1, GLRX3, SOD1

Column: mmc6.xlsx-Sheet2-Redox_gene; mmc3.xlsx-Sheet2-Gene; mmc15.xlsx-Sheet2-Unnamed_1
Caption: Supplementary material 6Co-expression analysis between redox genes, and markers of differentiation
Genes (171): HMOX1, GSR, LOC102724197, MTHFS, MTHFD1L, PFKP, GPX4, GSTM1, ALDH2, ALDH16A1, ALDOC, GPX7, TXNRD2, RRM1, PRDX6, TXNDC2, SQSTM1, SOD1, TXNDC12, SESN3, IDH1, NOX3, ALDH4A1, GSTM4, PKM, FPGS, PCSK9, PKLR, FASN, EPX, PRDX3, PARK7, CAT, PRPS1, GSTA5, TXNRD3, TXNDC11, PRDX2, MTHFR, TP53, TXNDC9, SESN2, ALDH7A1, TKTL2, ME1, IDH3B, GGT5, GSTA2, TXNRD1, GPX3, PRDX5, GGT1, GLUD1, FOXO6, IDH3A, DUOX2, IDH2, ALDH3A1, GSS, TXNDC16, ALDH1B1, ME3, PGD, PFKM, TXNDC15, GCLM, DHFR, ME2, PRPS2, MTR, IDH3G, GPX8, GLDC, GGT7, ALDH1A1, TXNDC5, PNPLA3, DUOX1, H6PD, SOD3, FOXO1, NUDT1, ALDOA, GLRX, GCLC, GPX5, ALDH1A3, GLS, GPX2, SHMT2, MTHFD2L, MTHFD1, AMT, ALDH5A1, GSTM5, FBP1, GSTO1, MTHFD2, FOXO3, DHFR2, ALDH1L2, GSTA4, GSTK1, FOXO4, ALDH3A2, GLUD2, GPX6, FBP2, GLRX3, TALDO1, PRDX4, SESN1, GSTM3, NME8, ALDH6A1, SOD2, GPX1, GSTO2, ALDH3B2, TXN2, PRDX1, GSTA3, NOX5, G6PD, GSTA1, MDH2, ALDH1A2, ACSS2, PCYOX1, HIF1A, NQO1, ALDH18A1, ALDOB, ATIC, GGCT, GPI, GSTM2, GAPDH, PGLS, RPE, TXNDC17, PGM2, TXN, ACSS1, TXNL1, TXNL4A, CYBB, ALDH9A1, GGT6, PFKL, MDH1, NME9, NFE2L2, GLRX2, SHMT1, ALDH1L1, ALDH8A1, OPLAH, GLRX5, PGM1, NOX4, TIGAR, GART, NOX1, TXNDC8, GGH, ALDH3B1, TXNL4B, NNT, TKT, CD44

Column: mmc6.xlsx-Sheet2-Differentiation_marker
Caption: Supplementary material 6Co-expression analysis between redox genes, and markers of differentiation
Genes (74): TMSB10, IFI30, MKI67, SLC7A5, MCM2, RAD21, VIM, CCNA2, PSMD14, MELK, YBX1, SHH, ILF2, CKS2, CXCL9, FOXM1, KIF23, TUBB, CD34, MCM6, CDC20, CCNB1, THY1, TAP1, BIRC5, KRT8, CDC6, PCNA, KRT7, CPS1, KIF14, PSMD2, CCT6A, GLUL, MAD2L1, DLGAP5, RPA3, CEBPG, H2AX, KRT19, PCLAF, UBE2S, NCAPH, PSMB7, MCM3, ADRM1, GAS6, CENPA, CKS1B, SSBP1, NME1, CTNNB1, H2AZ1, EZH2, KIF2C, PDX1, KPNA2, SLC16A1, COL1A2, CDKN3, MYBL2, ARG1, CTSL, SEC61B, RFC4, UBE2C, EIF2S2, GPSM2, POLR2K, HMGB2, TRIP13, AFP, GPC3, TOP2A

Column: mmc7.xlsx-Coexpression_with_liver_spec-Gene1_RedoxGene; mmc16.xlsx-Gene_vs_Traits-Categorical_variables
Caption: Supplementary material 7Co-expression between redox genes, liver-specific genes, genes involved in the immune system/inflammation, and gene set enrichment with respect to liver-specific and immune system genes
Genes (20): PKM, ALDH8A1, SHMT1, ALDH5A1, CAT, ALDH2, TXNDC9, ALDH7A1, ALDH6A1, HIF1A, ALDOA, ALDOB, GLRX3, G6PD, MTHFD1L, GLS, ATIC, MTHFS, MTHFD1, RPIA

Column: mmc7.xlsx-Coexpression_with_liver_spec-ID1_name; mmc16.xlsx-Gene_vs_Traits-Unnamed_1
Genes (19): MTHFS, HIF1A, CAT, ATIC, ALDH6A1, TXNDC9, GLS, SHMT1, ALDOA, ALDH7A1, ALDOB, GLRX3, MTHFD1, ALDH5A1, MTHFD1L, ALDH2, PKM, ALDH8A1, G6PD

Column: mmc7.xlsx-Coexpression_with_liver_spec-Gene2_Others
Genes (2311): CD300LD, IL11, SEC23A, AKR1D1, SLC2A3, AP2A1, ADCY2, GSDMD, RAP1A, CXCL1, IL5RA, CD300LF, DDX3X, IL4R, TRIM41, CDC26, PRLR, DAB2IP, TCIRG1, IFI35, RNF111, RIDA, SAMHD1, CD40LG, TNFSF13B, GRIN1, AOX1, RGN, HTN1, CTSK, LY96, F11, IL13RA1, CXCL8, FGF20, TANK, PYCARD, IL6ST, ARTN, JAK2, ARPC1A, ITCH, CXCR1, HP, RNF216, KRAS, CD96, PEBP1, CYBB, MAPKAPK2, CD300C, BTNL8, FOXO4, ASB16, COPB1, RETN, LECT2, PDCD1, FYN, CAND1, COL1A2, TLR2, PSMB1, TRIM6, SEC24B, ATAD3B, CSNK2B, MMP2, NDC1, ANGPTL6, CRTAM, HUWE1, LPA, SFTPA2, TGFB1, SHC3, ASB17, TMEM179B, RAP1GAP, CYP1A2, ASB4, RCHY1, PSMC2, FGL2, CSF1R, SLC6A12, AP1G1, FBXL18, TNFRSF11B, PTPN2, HLA-DMA, ASB12, LILRA5, BRI3, KIF2C, TLR6, IL17RA, LAMTOR3, SLAMF7, PTGS2, MCEMP1, GLA, RAB27A, LAIR1, HOGA1, UBOX5, EVL, STOM, TXN, DCTN4, HS3ST3B1, LILRA1, DEFA4, HPX, SEC22B, GCA, CDC42, MAP2K3, CAP1, DERA, CPPED1, CANT1, PAQR3, KIF4B, PLG, TNFSF8, MOV10, CD58, MEF2C, PCK1, SEC24C, PPIA, AZGP1, ALB, BCO2, MUC17, BPIFB2, IL10RB, DCXR, RNF182, IRF5, IL2RB, PILRA, NCK1, CLEC4E, UBE2V1, TRAF3, VHL, FCER1A, HSP90B1, GCGR, DEFA3, PPP2CB, PLEKHO2, IL17RB, CANX, CD207, TNFSF12, ELMO1, KIF15, CFD, SPRED2, PCSK9, FZR1, DUSP2, PLPP4, ABCG5, MUC12, RPS6KA2, NCF2, FBXW7, PGRMC1, UBE2O, CYFIP2, LGMN, NUP98, MUC20, CEP290, SERPIND1, SLC17A2, IL34, CRHBP, CFHR5, TRPC1, SIGLEC14, OTC, SEC24D, MAT1A, ITGB5, LILRB4, ZEB1, LGALS9, SIRPB1, BAD, CDHR5, OAS3, STIM1, HSP90AA1, MAP2K2, COMMD9, NBEAL2, CD180, AIM2, CD34, VAPA, ALDH4A1, LGALS3, LIFR, CCL11, IRF1, TYK2, APOC3, UBE2D4, UBE2D1, UBE2M, CALM1, IL12A, PIK3R3, BDH1, ACTR1B, ADCY1, NCF1, TNFRSF13B, ITGAX, STBD1, AQP9, UGT2B7, ATP6V0A4, GBP3, MAPK10, SH3RF1, DHX9, PSMB6, SERPINA7, TRIM9, CYP2A7, REG3A, FABP1, LTA4H, DIAPH1, LAMTOR2, RIPPLY1, TNFSF14, IGF2R, MICB, F12, TNFRSF25, F10, MAPK9, NCKAP1, GPLD1, CTSF, IFNAR2, ADCY4, IRS1, SIGLEC12, RPS6KA1, PSTPIP1, CCT2, ABAT, CCL17, FBXO22, ELFN1, UBE2B, CDC16, RNASE7, ALDH8A1, RAF1, HAO2, HSD17B13, FBXW9, PLGLB2, MAPK13, SLC22A10, ARRB2, BTN1A1, REEP6, ZNRF1, BAAT, SLC2A5, PSMB3, GSTA2, HEBP2, IL20RB, BTNL2, TUBAL3, AP1B1, TLR4, AFM, CENPE, CAMK2G, CYP4F2, TUBB4A, S100A9, IRF3, ANAPC11, FGF22, C5, PIK3AP1, MAPK12, ATP6V0E1, SLCO4C1, FCER2, HSPA8, UBE2U, BTC, RACGAP1, IFNGR1, MANBA, VAV3, SKP1, IL18RAP, NFKBIB, NR0B2, RNF6, CDC34, FOXA3, PSMA4, NKIRAS1, MAPK14, BCHE, ASB6, PML, ARSB, NOD2, FGF21, LAT2, HLA-G, ADAR, RNF138, NUP93, CASP1, CTSO, PANK1, TRIM45, TXNIP, SHC2, SLC44A2, AGL, KCMF1, RAB24, CTNNB1, TAB2, HPR, HMOX1, WIPF2, TLR3, NUP35, F13A1, SPDYC, VAMP8, PPL, ARHGAP45, DAO, IL17RC, C9, MEFV, MMP1, PDE1A, MX1, OSM, APOC4, PRKAR2A, ALDOC, ENTPD5, STX1A, MARK3, GOLGA6B, ENAH, ANAPC1, POLR3G, TRIM34, ATP8A1, GSTA1, ACOX2, C3, PON3, UBE3D, LILRA6, BCAP31, ACTB, TRIM29, FGF1, KLHL13, CUX2, MAPK11, DUSP10, CHUK, HIF1A, PTPRB, ELANE, SRD5A2, GBP4, SAA2, PHB1, RASA2, UBAC1, MDM2, GRB14, PIK3CB, P2RX7, H3C7, TXLNA, BCL2L1, MME, IL1B, RBP4, MUC15, NRG3, PTX3, LRRC7, RASGRP3, UGT2B15, PRKDC, KCNAB2, UBE2A, PNP, GLYAT, KIF18A, HGF, UBE2N, IL12RB2, CAT, NCF4, CTSH, BTBD6, SAA4, KLHL11, PZP, TRIM69, AADAC, PRSS3, AKT1, AGO3, PLCG2, MAPK8, IFNGR2, ASAH1, DUSP1, HMOX2, FBXO9, PDAP1, ALDOB, UROC1, PI3, PJA2, LILRA4, SPTA1, UBE2G1, RNF126, CD86, SULT1E1, CD226, STAT3, ICAM1, TNFSF9, IGFBP1, HERC2, RAE1, GNLY, SLC22A1, APOH, HSPA6, FBXO32, SOCS1, PPIE, RAP2B, UNC13D, TRAF6, SLC6A1, HLA-DOA, ATF5, WASF3, C4BPA, KIF5B, MYO1C, TNFAIP6, NNMT, FAF2, GJB1, CYBA, PROX1, IRF6, TLR10, KHK, CASP10, PAQR9, FRK, FBXL22, SOCS3, ADCY7, ISG20, H3C12, ITGB2, C3AR1, NAPRT, HLA-A, AKR1C4, SIGLEC8, ADGRE5, IL1RN, IL17RD, NOD1, CAMK2B, FMO3, UPP2, NEFL, CFB, NFKBIE, IQGAP1, LTN1, IRAG2, BPIFB1, RBSN, TMPRSS6, NLRC5, SNAP29, TNFSF13, MKRN1, BLNK, CD177, TMT1B, TAB1, STK10, SLC51A, SPTBN2, CDA, FOS, APOA2, LIF, GOLGA7, SARDH, RNF115, UBE2H, PIANP, RAPGEF3, IL1R2, SEC61A2, ELK1, CYP27A1, MAN2B1, ADCY5, BCL2, RIGI, EIF4G3, UGT1A6, CYP4A11, DLG4, NLRC4, TBX15, CRK, FGR, IFI6, SLC15A4, SELL, BTBD1, CXADR, AGO2, CLCF1, ANG, CSTB, UBE3B, TRIM37, DCTN3, RAP1B, TRAPPC1, DUSP4, PSMA8, IL18, ANAPC5, NRG2, UBB, GRIN2A, PRKCG, BLK, UBE2J1, LAMA5, PLAC8, PDGFA, GZMM, PIK3CA, C4A, ADH4, CYP1A1, WWP1, SPRED1, TRIM55, RAB9B, TRIM22, TRIM11, RASGEF1A, CYP2J2, MAPK3, TRIM26, KSR1, SERPING1, ABCC2, WIPF1, SIGLEC15, UBA52, TTPA, PRKN, KEAP1, KPNA7, MTOR, HLA-DRB1, NUP153, RICTOR, SERPINA11, PSMB5, SLAMF6, EDAR, PDGFRB, INPPL1, POLR2E, COLEC10, TRIM32, FGF9, IFITM2, KCTD7, ABCB4, CASP8, PSMC4, REL, AGXT2, ARPC3, CDC50A, PRDX4, FGF10, HVCN1, CDH1, UBE2Q2, POLR3B, FBXL20, CAPN1, CSF2, VCP, MYO10, UGT1A4, TUBA8, CAMK2D, PSMA6, AHSG, FBXL3, UBE2W, FGF2, ASB13, HAMP, CXCL2, ATP6V1C1, HSPA5, UNC93B1, HSD11B1, KBTBD8, PIP5K1B, B4GALT1, FGF8, CYP2C9, GBP6, POLR1D, TUBB, KIF20A, PRKG1, DNASE1L1, CYP4A22, TOLLIP, ERP44, UGT2B10, ERAP1, LCK, ZBP1, PRKCQ, GLYCTK, PAK3, TREM1, LCP2, KLHL20, SUGT1, GH2, IGFALS, HAAO, SERPINC1, CRLF1, PIM1, IL27RA, NDN, PPP3CA, CLEC12A, ITGAV, RNASE4, BHMT2, ZNRF2, TM4SF4, IRF8, TP53, PELI3, KLRF1, TRIM25, KIF4A, GRB2, POLR1C, GAN, CRISP3, HAO1, AFP, ELOC, DPP7, RASGRF1, INHBE, SEC14L2, ARF1, IL12B, POLR3F, CD68, RIPK1, RNASE3, VCAM1, LILRA2, AAAS, NHLRC3, RNASE2, CISH, PGM2, DIO1, HLA-DQA1, CSF2RB, GLS2, PSMC1, RNF213, ECHDC2, RAET1E, SERPINB1, UBE3C, PPP2CA, DSP, AGMO, MMP25, AMBP, CNPY3, SYNGAP1, FLT3, VCL, GRK2, IL36R, DEFB1, CYP2C19, ARPC5, ATP6V0E2, JAK1, UBE2E3, TNRC6C, TUBA1A, STAT5A, UBA1, SOS1, IL18R1, CRISPLD2, EEF2, CD36, PTPRJ, PIN1, F13B, ACTG1, SVIP, ATP6V1B1, CYP2E1, ITGB1, POLR3E, MAVS, CARD11, A1CF, CRKL, HERC1, IFNL2, RASGRP1, RNF14, C1QA, SERPINA1, CD1A, CAB39, FGF19, PIK3R2, ATP6V0D1, TNFRSF13C, CLEC2B, CALM3, IKBKG, PFKFB1, TRAF2, BTNL9, YPEL5, DEFB132, LMO7, OSMR, PRAMEF10, SLCO1B1, PDIA3, TTR, PRDX6, F9, DNAJC3, TIMP1, AKAP9, TLR1, CEACAM6, MID1, TFR2, ITGAL, NPDC1, IL22RA2, AKT1S1, HECTD1, CBL, UBR2, TXK, ALDOA, ATP7A, ABCA6, MYC, PA2G4, ALOX5, ICAM5, C6orf120, UFL1, MYO5A, IDH1, FASLG, IFITM3, ARID3C, EREG, RAB14, HRG, DNM2, RHOA, MAP3K14, LILRB2, IRAK2, SARM1, LAIR2, MYO9B, CD3E, CPS1, CD79A, SLC38A3, IMPDH2, NF1, CREG1, ITIH2, KPNA4, GBP1, PSMD3, GC, IST1, C8A, CYP3A5, IRS2, RAB37, PGAM1, IFNL1, PSMD12, CRP, KIF2A, RILP, PPP3R1, RORC, ASB2, THRSP, CNKSR1, FBXL5, SMLR1, ORM2, IL19, PJA1, TLR8, TLR7, C1S, ARIH2, RASGRP4, FCGR1A, CSF3, MAP3K1, APBB1IP, TNFSF18, ART1, LONRF1, SEMG1, MYH9, RNF25, FBXL19, IL9R, BAIAP2, SPTB, CYLD, KL, TKFC, CARD9, MCL1, ARMC8, FBXL4, CLEC6A, HERC3, ADGRG7, CETP, TUBB1, DHX36, PSMF1, RSAD2, KBTBD7, RAB6A, MIF, RNASET2, BRWD1, TRIM36, TRIM38, COL17A1, VTN, SH3KBP1, POLR3A, BTN2A1, IFNAR1, TTC36, MALT1, PCSK6, SERPINA3, RNF19A, AREL1, DDOST, NCR2, PSME1, HMGB1, PTPN4, TAPBP, TRAIP, ALOX15, FCN1, NUP54, OIT3, CTF1, ITIH1, PSMB2, LNPEP, VAV1, POLR3K, PLA2G12B, CCL5, ADRA1A, TRIM71, SFTPA1, KPNA5, FGF17, BTLA, ADCY9, ADCY8, SERPINA10, EPO, GPR88, ICAM3, DNAJC13, AHCYL1, CALR, UBE2J2, HGFAC, CLEC7A, GLIPR1, EIF2AK2, DYNC1LI2, IL32, TUBB6, GAS2, KPNB1, SMURF2, FCGR3B, PDXK, H3C14, TNFRSF9, SDCBP, IRAK4, SPTBN1, PSMD11, MUC5AC, UBE2L3, SYNGR1, NCR3LG1, NR4A1, ERBB3, DNAJC25, FLG2, RIPK2, PNPLA3, POLR2H, NRG1, PYGL, JUN, CAMK2A, SLC27A5, CNKSR2, VPS35L, ARIH1, ITPR2, AP2M1, RAB44, CBLB, EIF4E, C1R, RNF41, BRAF, MAP3K8, KLHL2, DNM3, S100A11, PKP1, CD8A, DYNC1H1, PSMD14, RASA1, PIAS1, DEFB126, OSBPL1A, IFIT3, LTBR, SLCO1B3, SLC11A1, RNF130, FOXO3, PSMB10, IFIT2, CTLA4, AGO4, SIGIRR, RBX1, DUSP3, BIRC3, DUSP5, TNFRSF14, TNFAIP3, HBEGF, FRMPD3, ACSM3, CXCR2, ONECUT1, KIF23, ERAP2, KIF3C, ATP6AP2, CYFIP1, ANAPC7, CLEC2D, ANAPC4, TRIM10, ARHGAP9, SP100, IL23R, RPS6KA3, ATP6V1F, FCGR3A, UBR1, DYNC1LI1, CRCP, HSPA1A, ATP11A, TREML1, NCKIPSD, GLDC, IL10RA, EPX, ACP3, JUP, XYLB, KLHL22, SAR1B, JAK3, BST1, OLR1, NCSTN, DEFA6, LOC102724560, CLU, IFIH1, RASA3, KIR3DL2, SNAP23, LIMK1, NUP160, LRG1, SLPI, TMT1A, ACOT12, PDPK1, PSMA2, RAPGEF1, RAB3D, GNS, WASF2, TICAM1, LBP, AP1S3, POLR3H, HLA-B, MOSPD2, UBC, PAK2, EEA1, TRIM46, ETNK2, NAT2, BIRC5, CASP4, PGLYRP4, ANGPTL3, PLD4, IFNA1, ACY1, DEFB124, SIPA1, CYP3A43, DUSP9, GYS2, OTUD5, RNF19B, PPP2R1A, SPTBN4, PAFAH1B2, FBXO31, CDC23, ADH1A, DUSP16, GDI2, LAG3, PIP4K2A, ATP11B, LILRB3, ASB9, TAP1, CLEC10A, CREB1, CUL3, UBA6, CDKN1A, AKR1C2, HMGCS2, CD79B, S100B, BTN3A2, PRAP1, FBXO10, QPCT, CASP9, PRR5, CREBBP, CD99, FBXO11, SYK, HCST, CSF1, HK3, IFNLR1, CD22, LAMTOR1, APOF, IL20RA, CCL19, CYP2A6, ITPR3, NIT2, HRNR, CHGA, UBE2V2, CD3D, FGF18, KPNA1, ADH6, DGAT2, SLC30A10, PSMB8, HECW2, AKT2, HERC6, CST3, EDA, ANAPC10, HLA-DOB, ASB1, CD101, RNF217, DOK3, WIPF3, FBXL14, AGPAT2, GYG1, PLAU, FGA, ILF2, MGST1, HLA-DPB1, CLEC1B, THOP1, DEPDC7, CTSV, SCAMP1, RPS27A, SPSB4, SEC24A, ATP6V1A, PRKCA, DNM1, PTK2, ATP6V1G2, RAP1GAP2, STK11IP, FOXO1, RAP2C, ETNPPL, CCR6, CSK, IRF9, PLD1, MRC1, CYP7A1, CLRN3, ATP6V0A1, TNF, FGFR2, SLC38A4, CNN2, IL37, MAPK7, CD33, TNFRSF17, TRIM56, MST1, TSPAN14, NUP205, FBXO40, DAPP1, UBE2F, CDK13, DTX3L, PROC, ZBTB16, NRAS, CD46, DPYS, GAB1, KLHL3, SLC39A5, EIF4A1, HPSE, SPSB1, VEGFA, ARPC1B, HLA-DRB5, EIF4E2, SURF4, GHR, TNFRSF18, IL13RA2, C4BPB, AP2S1, SLC2A2, TRIM50, FGF7, C8B, CCL22, CFH, PPP2R5C, PSME4, GUSB, PIP4K2C, RNF125, PDCD1LG2, CTSD, KIF26A, NUP214, SPTBN5, FBXW10, ORAI2, PRTN3, GFRA3, PKM, PTPRA, IL1R1, NFASC, COTL1, NCR3, CD1C, GSTP1, IGSF23, SLC13A5, MRE11, CD200R1, FBXW8, HSPA1B, LCN2, NUP42, IL3RA, MASP2, IL1A, FBXO30, DYNLL1, S100A1, FLNB, TWIST1, RASAL1, PRG4, HGD, ATG12, SHC1, THEM4, ARRB1, FBXL15, TNFRSF1B, PPP3CB, SOCS5, CYP26A1, CD160, RNASE6, CES1, PAK1, CYP2C18, PTPN6, ACTR3, NME2, AZU1, PDZD11, NFKBIA, NEDD4L, F7, RELB, JUNB, FUOM, FTCD, PRKAR1B, PTGES2, PIK3C3, SUMO1, IKBKE, HAL, RND1, MEX3C, CUL2, VASP, DSN1, ADH1B, ADAM8, GPR84, CD59, C1QB, TRIM17, AP1S2, ASB5, SEC61B, VAMP3, CYP4F3, HAVCR2, SMARCA4, SMURF1, STAT5B, FLT3LG, UGT1A9, CFHR3, CP, APCS, GCKR, GSTM1, UBE2Z, TUBA3E, ATOX1, LY86, CCL3, ITLN1, ANO6, TRIM5, UBE2D2, ATG5, SAA2-SAA4, UBA5, CFI, NR1H4, IFNG, GBP7, RDH16, HPN, AMPD3, PEA15, LPCAT1, ACTR2, RASAL2, BPIFA2, FBXO27, CSF3R, CD40, ITGB3, ARG1, NOS3, ATP6V0D2, KLRG1, NUP107, TNIP2, KLHL21, PDE1B, EIF4A3, FGB, C1QC, IL17C, GOLT1A, IMPDH1, PSMC6, KMO, EP300, GRN, PSMD7, KIF22, IL13, IFNA21, NLRP3, IRAK3, CLTA, ADAM17, C2orf72, FBXL8, FRS3, MOGAT2, UBA3, MMP3, SQSTM1, KLRC2, IL4, YWHAB, TNFRSF1A, CEBPD, ITGAM, BRAP, IP6K2, OXT, FGFR4, TBK1, SPSB2, PRKAR2B, LRRC41, CD14, CNDP1, B2M, IL2RA, TRIM21, MRC2, STX3, AP1S1, PSMB9, SEC13, CLEC4D, ADGRG3, KLRC1, CTSA, RHOG, MUC21, NDUFC2, DTX4, HLA-DQB2, CDO1, CRACR2A, ATF1, MLIP, FBXO17, ASGR2, TRIM8, GH1, MX2, ATP6V1G1, HYAL1, PTPN1, ARPC2, CYP4F11, PSAP, XDH, CBS, ITGA2B, ITGB7, HSD17B6, CLTC, SIGLEC6, VRK3, CNTF, ART4, PTPRN2, CYP8B1, KIF11, SPRED3, GAB2, ATP6V1E1, IL33R, SIAH1, PLA2G2A, H3C4, STING1, AP1M1, MYH2, VAV2, RELA, OSCAR, CEACAM1, PRKCD, TNFSF15, ARL8A, TCN1, FCGR2A, ORMDL3, PLA2G6, FBXO7, GLMN, BPIFA1, CLDN14, FGFR3, AP2A2, FBXO41, NPC2, AP2B1, TRIM39, IER3, CD3G, MUC5B, APOA1, KLC4, CPN2, CR2, LAT, ASPG, ITK, BTRC, PTPN22, ARAF, PSMD2, CD27, RIPK3, A1BG, CUL1, INSR, APRT, SLC25A47, PIK3R4, POLR2F, NUP37, APOB, SERPINF2, PLAUR, BHMT, ACAA1, KCTD6, PROZ, SERPINA4, PFKL, ACTR10, CHIT1, TNRC6A, YES1, PIK3CD, TREML2, COL3A1, PRL, C7, SLC22A7, TLR9, NECTIN2, TRIM35, EDA2R, FMO4, PRKAR1A, ACTR1A, PPP2R1B, DCTN1, ATP6V1C2, NFKB1, CTSL, FGL1, APOC1, HECTD3, APOC2, POLR3C, RET, CD300LG, COL2A1, IL20, VWF, GLTPD2, PGLYRP3, RAB4B, CCL3L3, ATP6V1D, SLC27A2, ADAM10, PON1, NEU1, DCTN6, KLHL9, SIGLEC11, SHBG, CYP3A7, ASGR1, NUP155, APP, WSB1, GMFG, UPB1, S100A8, ADH1C, BCL10, STUB1, KLC1, IQGAP2, ULBP3, POLR3D, TRPM2, ABCG8, PELI2, HTN3, TRIM3, NR1I3, CTSB, FABP5, DEGS1, PCK2, PTEN, PKLR, NUP62, H3C11, LIME1, QSOX1, TF, HLA-DQA2, NUP58, FBXW2, TNFSF4, FRS2, APOA5, IL2, BPIFB4, NRG4, PSMD5, UBE2S, CD70, LAMP1, FCAR, GATM, IL18BP, PPP2R5A, PSMA7, LRRFIP1, FBXO4, ALAD, MAP2K6, UBE2E2, PIGR, KLKB1, TUBA3D, ACMSD, RNF34, IFNA5, HEXB, MGRN1, CD300A, INPP5D, FCN3, NOS2, CALM2, PTAFR, APEH, OPRD1, PSME2, POLR2L, FBXW5, ABI2, IL6R, KLC2, IL24, ABI1, C1orf35, COL1A1, ADA2, OSGIN1, FGFR1, LILRB5, PHLPP2, COLEC11, RNF114, TOM1, SIRPA, DYNLL2, SIKE1, PADI2, MUC1, KNG1, TNFRSF12A, MAP2K4, KPNA3, IFNB1, WDR83, BATF, CDC27, RNF7, TIRAP, WASL, VIM, RAB31, NLRC3, CFHR2, GBP5, AGER, HABP2, FBXO21, KITLG, MEF2A, PPP2R5D, PTK2B, PHLPP1, TNRC6B, KPNA2, ELOB, PLCG1, TMC6, SH2D1B, IRF7, CYP2D6, NFAM1, ADGRE3, ITIH3, ELMO2, KLRB1, CYB5R3, CXCL10, UBE3A, KDM8, CFHR1, SH2B1, ATG7, CCT8, BPIFB6, UGT2A1, TSC2, MAPKAP1, MAPKAPK3, FYB2, PSEN1, NFKB2, ASB8, POU2F1, TRIM2, IL17F, DOCK2, ANGPTL8, ANXA2, CAMK4, XAF1, GLYATL1, PDGFRA, MUC13, PSMD1, CCR2, NUP88, TXNDC5, SERPINA5, FBXL13, KLHL42, UBE2C, ACLY, FUCA1, S1PR1, UBA7, PIP4K2B, GATA3, MTTP, CYP39A1, IL36B, KLHL5, CUL7, USP18, PSMA1, NUP210, TUBB2A, MPO, YWHAZ, NCKAP1L, ITGA4, IL6, FUCA2, RHOU, HLA-F, IL17RE, CD55, BTK, RNF135, ENPP4, HLA-C, CUL5, REG3G, LRR1, CAPZA1, VNN1, KIR2DL4, C5AR2, ANGPT1, ABL1, EEF1A1, PSMB7, RAG1, KIF5A, NLRP1, CFHR4, RAB7A, PDE1C, FOLR3, FBXO2, ACSM2B, CASP2, LAMP2, SRC, KIT, ATP8B4, PAH, SEH1L, GSN, NUP188, TNFRSF8, EGFR, GRAP2, IL2RG, OLFM4, SLC25A18, TMEM63A, CYP3A4, PAG1, RANBP2, RBCK1, DNAJC5, PPP5C, NUP43, CD44, ULBP1, NEDD4, CPNE1, IRAK1, HLA-DRA, F2, KIRREL1, CCR5, CAPZA2, INHBC, RAB5B, FGG, MMP8, DEFA5, ACSM5, LGSN, CMTM6, ATP6V0C, DYNC1I2, RBP5, ROCK1, SERPINB6, XRCC5, GM2A, S100A7, FGF23, IFI16, JAML, ATP6V1E2, PRKCB, STX4, DCAF1, CD4, POLR3GL, MASP1, SIGLEC9, HCK, RASAL3, TUBB8, CR1, COMMD3, GFRA1, DYNLT1, ABCE1, NR1I2, MS4A2, ASCL1, EGR1, RPS6KB2, CCL20, FYB1, FN1, ALDH3B1, ASS1, MAP2K1, TAP2, POMC, SAA1, TRIP12, ECSIT, HSP90AB1, PGLYRP2, GALNS, BRK1, TUBB4B, MGAM, EIF4G1, DMGDH, SERPINA6, PRKCE, ASB7, KLC3, MMP9, RTP3, NUP85, TUBA4A, GPI, TUBA4B, SIGLEC7, TUBA3C, GBP2, PLPP5, CTSG, UBE2G2, HPD, CD300LB, DUSP6, IL7R, ITPR1, SLC28A1, PPM1B, RAB5C, CD47, ASB11, BLMH, PIP5K1C, SPTAN1, IL22RA1, MNDA, NFATC2, ERBB4, UBE2R2, SOCS2, GFRA2, IRF2, ICOS, NFATC1, AADAT, RBBP6, FTL, LTB, CLEC4A, DYNC1I1, KLHL25, CYP2B6, VAT1, RNF144B, TUBA1C, TUBA1B, FTH1, CDK1, RLIM, RNASEL, TAX1BP1, FADD, CHST13, AP1M2, PRG2, XRCC6, PILRB, ICAM2, FBXL12, HERC4, TBC1D10C, UBE2D3, GGH, GSK3A, IKBKB, MET, PLGLB1, RORA, PELI1, PSME3, H3C6, C4B, EIF4A2, IL7, NFATC3, ALDH1L1, SEC31A, GDNF, TRAT1, CYP2C8, IL11RA, HGSNAT, ELOVL2, ATP6V0A2, GNMT, IFNL3, SOX2, CPNE3, ANXA1, FBP1, SEC61G, TPR, HLA-DPA1, IL16, CCNF, CEACAM3, CDKN1B, PYGB, C5AR1, UBE2Q1, RAB18, IL10, UBE2E1, IL1RAP, PROS1, PANX1, DDX41, IL22, CCND1, ISG15, CD93, ABCC6, OPRM1, CD247, ITIH4, CCL16, PIPOX, TRIB3, AGO1, EIF4E3, PSMA3, TUBB3, PSMC5, CCL2, CTSS, ATP6V0B, POLR2K, SH2D1A, FPR2, KLRD1, SLC22A25, ORM1, SKP2, GRIN2D, DOCK1, IDO2, FBXW11, LRSAM1, EDARADD, CD53, UBE2K, NLRP4, RNF4, ATP6V1B2, PSMD8, HACE1, CGAS, HJV, APAF1, MAP3K11, RAPGEF4, SLC10A1, PIK3R1, OAS2, RELN, POM121, CD74, TLN1, HERC5, IFITM1, TLR5, ZAP70, PSMD6, SIAH2, UGT2B4, TPP2, KIF3A, UBE2L6, KBTBD6, NLRX1, PRODH2, P2RX1, KSR2, CDC20, THPO, BCL6, TAT, CPN1, CTSC, MAP2K7, HECTD2, KIFAP3, TRIM63, TNFRSF11A, CD209, DGAT1, PSMB4, IFI30, CD81, FETUB, FCN2, RANBP9, TREM2, SLC17A4, RAPGEF2, MAP3K7, C2, NKIRAS2, LNX1, MYD88, HNF4A, DCTN2, FGF5, GRIN2B, FCER1G, UGT1A1, MVP, TDO2, AKT3, MAP3K3, RPS6KA5, DEFB134, NUP133, ADCY3, KIF3B, ASB14, ASPDH, DSC1, LEAP2, LIPC, FMO5, DET1, KLRK1, CD1B, CFL1, SIGLEC10, F5, S100P, TRIM62, SULT2A1, SEC61A1, PSMD9, EVA1A, NPW, IL12RB1, NCAM1, ABCB11, MAGT1, TRAF7, DCTN5, DSG1, USH2A, ERBB2, EGF, CPB2, SH3GL2, IRF4, PPP2R5B, TRIM4, CREB3L3, DNMT3L, COLEC12, NPEPPS, ICOSLG, UBR4, IL27, TRIM31, MIB2, CLEC4C, PLD2, PRKACA, MT2A, FBXL7, BIRC2, SEM1, TAB3, AGXT, IL3, CD80, GLB1, RNF220, PIP5K1A, PSMD4, IL31RA, ATP6V1G3, MLEC, C6, RASA4, TNFRSF4, CTSE, SDS, HLA-DMB, BTN2A2, LYZ, NUP50, LTF, ANPEP, MAPK1, CD8B, CNTFR, CLEC5A, KLB, CSF2RA, ATP6V1H, CD274, KLHL41, PPP2R5E, STAT1, CD19, PRCP, ARPC4, PGM1, SIGLEC1, TIMP2, NRTN, MAOA, CD28, ARSA, LTA, TREML4, EIF4G2, MYLIP, FCGR2B, PRKACB, RAB3A, TUBB2B, ARSL, IL33, CYSTM1, FPR1, TICAM2, ADCY6, WAS, MLST8, HRAS, OSTF1, TRIM68, MBL2, RASGRF2, ATF2, FBXW4, IL15, STAT6, UNKL, PRSS2, PRKCSH, RAB10, DZIP3, PSMD10, SEC14L4, CKAP4, OASL, PLD3, G6PC1, TRIM14, MUC6, ASB18, GSK3B, EHHADH, DHX58, IL15RA, PSMC3, IL36RN, SRP14, SNAP25, CCL4, IFIT1, PSMA5, RHOF, ANAPC13, CCR1, LYN, RNF123, BTN3A3, CD200, SPP2, DUSP7, FSCN1, WASF1, EBI3, C8G, CD1D, UBE4A, PVR, GHDC, SLC22A9, UGT3A1, TEK, DUSP8, AGA, TLCD4, MUC3A, ANAPC2, BTN3A1, TMBIM1, ACSM2A, TMEM82, DBNL, SERPINB3, CIITA, PSMD13, CASP3, ACTN2, CD63, NOS1, FBXW12, PTPN11, PCBP2, RAC1, TEC, TYROBP, PDGFB, CD300E
